Paper: PMC9255965
Gene lists read by software from the paper's tables and supplementary files (Rummagene). Names were converted to human gene symbols, whatever the organism studied; row order is not kept.

Column: elife-74510-supp1.docx-0-Gene_name
Caption: et al., 2015. Few other somatic coding mutations were identified in the LM tissue (**Supplementary file 1**)  Somatic coding mutations identified from whole-genome sequencing.The genetic coding variants that exist in lymphatic malformation (LM) but do not exist in germline DNA. These pass MuTect2 quality filters (designed to call somatic variants only) and have three or more alternate reads. VAF, variant allele frequency; COSMIC, Catalogue Of Somatic Mutations In Cancer
Genes (16): OR2T3, BARD1, NFXL1, IPO8, KRR1, FOLH1, CCDC183, AQP7, NAT2, TTYH1, KIF5C, PLA2G7, PLXDC2, KRTAP10-12, LY75-CD302, KRTAP4-11
